Source: Rummagene, which extracts columns of genes from supplementary tables. Genes are given as human symbols even where the study used another organism, and not in the table's order.

Genes (37): IL17A, HLA-DPA1, VSIG4, CD86, HLA-DPB1, CD8A, BCL6, STAT3, FOXP3, IL13, GZMB, CD163, IL21, STAT5A, IRF5, CD19, CD3E, STAT4, IL10, HLA-DRA, STAT6, PDCD1, HLA-DQB1, CCR8, CCR7, CD68, LAG3, CTLA4, CD8B, STAT5B, MS4A4A, CD2, CD3D, STAT1, CD79A, GATA3, CCL2
Column: or-49-03-08486.nxml--Unnamed_1
Caption: used to analyze association of GBP2 with the expression of multiple immune cell markers (**Table I**)  Correlation analysis between guanylate-binding protein 2 and markers of immune cells in Tumor Immune Estimation Resource 2.0 databaseGene markersCD8ACD8BCD3DCD3ECD2CD19CD79ACD86CD115 (CSF1R)CCL2CD68IL10INOS (NOS2)IRF5COX2 (PTGS2)CD163VSIG4MS4A4ACD66b (CEACAM8)CD11b (ITGAM)CCR7HLA-DPB1HLA-DQB1HLA-DRAHLA-DPA1BDCA-1 (CD1C)BDCA-4 (NRP1)CD11c (ITGAX)T-bet (TBX21)STAT4STAT1IFN-γ (IFNG)TNF-α (TNF)GATA3STAT6STAT5AIL13BCL6IL21STAT3IL17AFOXP3CCR8STAT5BTGFβPDCD1CTLA4LAG3TIM-3 (HAVCR2)GZMB

Paper: PMC9887463
